Paper: PMC8987207 (part 3 of 6)
Gene lists read by software from the paper's tables and supplementary files (Rummagene). Names were converted to human gene symbols, whatever the organism studied; row order is not kept.

Column: DataSheet_1.xls-TF_targets_Fig_2A-HEB_Jurkat_ChIP-seq
Caption: Advanced qPCR mix (Wisent). Primer sequences used for specific mRNA amplification are listed in **Supplemental Table S1**  Click here for additional data file
Genes (2210): LRP12, LY96, CELF4, CHMP7, CCDC57, PLCH1, DNM2, IQCF1, CEP128, NAPA, ELOVL5, PKNOX2, CELF2, ANGPT1, UST, NBPF3, GALNT6, MANF, GRM5, HS2ST1, TPM4, PRR4, GARRE1, CELA1, PTGER4, PNP, SPECC1, VSIG4, NCOA2, RPL4, CBL, STAU2, TMEM130, CST5, ARL3, ARHGAP18, NCR2, GLRX3, VPREB1, ADORA2B, PLEKHB2, DST, DCPH1, ZNF451, HDAC4, HSPBP1, SEMA4D, ARL8B, DPP10, PARP14, FSIP1, ZNF831, PDZD8, CPNE4, INTS1, GNAI1, TTC19, CDH23, LIMS2, SELENOO, ABHD8, NUP98, PANX2, GDF2, PPP3CB, IPO13, PARVG, MGMT, MIEF1, NRTN, ZBTB24, SPACA9, BTD, ADAMTSL2, IGLL1, FNDC3A, CD248, MDM4, WBP1L, MED15, RSRC2, INTS7, EIF1AD, GNG7, GLYR1, PIP4K2A, PTTG1IP, DAB2IP, RNF138, ABCC5, PDE4A, MYO5B, RPS19BP1, DYRK1A, SETX, KLHL29, KRTAP17-1, MTURN, ALAS1, CEP63, PELI2, GRAP2, DNAJB13, CYP4F2, PHLPP1, RALGPS1, MSI2, SCNN1A, CCDC33, BCL11B, HHIP, KREMEN1, CD4, VPS13B, HSPBAP1, CDKAL1, ATP6V0A1, SEMA4A, DYNLT5, EEIG2, PLAAT3, HINT2, MYT1L, ATPAF2, ANKRD44, TWF2, IFT54, MRM1, PLCL1, MCPH1, CMC4, TIAM1, C4BPB, RNF186, TRHDE, WDR27, LRP5, RGS10, RLF, THSD7B, PLCD3, PMM2, CDC27, H2AC7, MAMDC2, REEP5, MAP2K2, EVA1A, PARP8, LIG1, KAT2A, NFKB1, HIPK1, ZBTB8A, PCSK5, GFRA1, TOX, TOP1MT, SYN3, TSPAN2, RALYL, TIMM29, MAP4K4, PTDSS1, RAP1GAP2, DIAPH1, CRACDL, FAM110C, HEXA, ABLIM2, LENG1, DGKA, HNF1A, SHROOM3, TMEM123, GABRB3, MIS18BP1, MYO3B, CDPF1, TOM1L2, LMTK2, RIN1, GAL, PDE6D, P2RX7, SPINK2, EBF1, GRAMD2A, LEFTY1, COBL, FILIP1L, MIDEAS, TMEM186, MND1, NUDCD1, HPD, RPS6KA5, P4HA2, SMIM3, MYCBP2, KIAA0408, BCL7B, ZEB1, HIVEP2, SH2D1B, VAV3, RGS9, TMEM185B, PKIG, DUSP16, DNAH8, CLCA2, EPS15L1, CAMP, EPHA3, FCF1, GRK6, TEX30, PPEF2, UTP3, MKLN1, KRI1, LSM3, WDR81, HNRNPH1, CCDC78, SH3GL3, PTGER3, TMOD3, NPAS2, NRROS, RAB36, DAD1, LPXN, MPHOSPH8, APBA1, MUC20, ETV6, DAPK1, ZDHHC14, MAP2K1, ALDH1A2, CSTPP1, FAM110D, XPC, F13A1, KAT2B, OSGIN1, MYL4, LY9, ACSF3, MSRA, SLC23A1, IL4, FANCG, SLC12A7, LAMTOR2, MACF1, MYLK, CUX1, VDR, BTG2, NCBP2, IDNK, ANXA11, KIAA1614, PLGRKT, PGLYRP2, SLC38A11, ELMO1, VAT1, ADCY10, STMN3, ZNF407, ACP4, ALDH5A1, MTIF3, UCP2, CLNK, CHRNB3, SNRPN, NAALADL2, MMRN2, SHISA2, INPP5B, S100A11, ZBTB1, GZMK, ZNF22, B3GALNT2, PXYLP1, WT1, PM20D2, GAK, FAM149B1, JARID2, LRRC31, MVB12B, CAMK1D, SGK1, NEIL1, RPA3, WDR36, HHEX, SLC43A2, ORAI1, NHERF1, ASXL1, PTPRE, KATNAL1, NRP2, RND2, EXOSC9, PDE4B, CLASP1, DCC, PRKCZ, RRAGD, SIPA1L1, H4C5, ISM1, RSPH1, IL4R, HNRNPF, ATP13A3, PGD, UFD1, CCDC91, NLE1, ADK, KCNN3, E2F8, ANKZF1, CD47, FANCM, ARHGEF10, NDRG3, TMEM163, PRDM15, SH2D3C, CREBL2, OLFM2, ANKRD55, NR4A1, UBE2E2, MTSS2, BCL2L1, FAM178B, DGKD, RALY, JPH1, TTC39B, MAPKAPK2, CKLF, ZNF101, ATP2B4, OXNAD1, CNST, CBFA2T3, PCED1B, CPPED1, CCDC88A, PLIN3, CSTB, CTNNA2, CYTH1, HNRNPM, STAT4, FAM194C, ARL4C, GNA15, MTCL3, GALNT10, ZNF107, TOR1AIP2, RPTOR, MCC, CLEC11A, PARVB, APCDD1, MRPS16, TRAF3IP2, MGAT4A, PPP1R1A, CLSTN2, ATG13, PIK3C2B, PRKCH, GNA11, FSTL4, RSAD2, PLCL2, ADD1, COL15A1, HIVEP1, ZSWIM7, ADM, GGNBP2, PHB1, NMT2, ADTRP, SLC9A1, TNK2, DCLK3, JMJD1C, GP5, PIGO, ZNF541, AKNA, FFAR2, TESPA1, ZGPAT, TPO, ATXN7, RUBCNL, RAB10, RTN4, LAMA3, ATP1B3, WWOX, FAM167B, POLE, RUFY1, DAAM2, PLXNA4, LAX1, SRSF4, GLI3, FANCC, EVL, SNX29, PTCHD1, SHC4, SYNJ2, DDX46, SLX4IP, BNIP3L, EXTL1, SMARCA4, ADGB, HYDIN, DOCK3, SIPA1L2, CPLANE2, H1-0, IL26, RIPOR1, CITED4, CELSR1, MOB1B, KCNN2, KLF12, TMC4, FANK1, SIPA1L3, C1orf226, DAAM1, RHEX, RAB11FIP4, ATP2A3, RFT1, TPR, RGS12, EPHX2, TMEM70, IRAK2, SLC9A9, DNMT3B, TPGS1, SUPT3H, SLC12A3, AQP10, GCLC, ELAPOR1, PTK2B, FLT1, PHC3, CARD8, S100A6, WDR37, NKX3-1, KDELR2, FRYL, TRAF4, NKG7, IMMP2L, FTO, STXBP5L, C3orf52, RASSF4, PPP3CC, PARD3B, STK10, GJC2, CD3G, FARSA, COMMD4, PTPRN2, CCM2, TACSTD2, MEX3A, ADAMTS12, CD226, TCF7, MRPL58, FAM131C, ARSJ, PPM1A, BOP1, MTA3, WIPF1, ATF6, GSR, BYSL, ZACN, STK16, RGS3, UBXN8, GALNT2, GPR39, H3-4, C5orf58, DHCR7, PAN3, GARIN4, KRT2, POLR1A, ASCC3, TCTN2, TMEM18, CD1D, NTAN1, TRAPPC11, SESN2, PCYT1A, PRKCB, SLC25A21, ERGIC1, MAPK3, CAB39L, PLCB1, SPAG8, CX3CR1, IGF1, DTX1, ARHGAP10, SPAG5, MAPKAPK3, MAP3K20, TEAD1, DGKI, SLC38A10, NCK2, BCL2L11, FIP1L1, SRGAP3, PBX1, GSDME, H1-4, SYT13, CMSS1, ITPKB, NECTIN1, DCUN1D1, HNRNPC, FXYD5, SNAPC5, FAT1, SLCO2A1, TNFRSF1B, CALR, DNAJB4, TPST2, TENM1, EVI5, CFAP251, TENM2, H2BC5, CEP85, CRYBB1, AMBRA1, S100A4, POLR3B, ABCC6, TRRAP, WASHC3, ST3GAL1, DUSP10, MTHFD1L, NT5M, UNC119B, SPO11, SVOPL, SEMA7A, RHBDD1, MAP3K8, CD44, KCNA3, TLE1, MREG, XIRP2, LPAR6, SRP19, SNTB1, HIRA, RAPGEF6, PSMD5, USPL1, SH3BP2, HTRA4, TOX2, BCL9L, STK17B, PHF19, PPP6R3, FKBP5, GOT1L1, IL20RB, SAMD11, SATB1, PCBP3, CHI3L2, ITGA4, MED26, AHI1, ZYG11A, UROC1, TRIM48, ATP9A, AK9, NUP214, ERMARD, SHMT1, PIK3R1, CDKN1A, TLE4, PARD3, DSTN, RCC1, DGCR8, ANKS1A, VAPB, MAP3K7CL, ANO2, STARD9, RAD51, ALKBH3, TBL2, ADAM8, KCNJ14, EXOC7, C20orf141, CAP1, CD69, TSPAN9, NPVF, SLC26A8, SV2B, ACBD4, EDEM1, KMT2A, CDHR3, PDIK1L, ARHGAP26, SOX5, ZMYND8, FBLN2, DNAJB6, SULF2, EPG5, GSS, IL21R, FAT3, SBF2, TRIM41, GLRB, ANKRD37, TBC1D22B, FLNB, CDC16, CDIN1, ACADM, ISY1, KIF1B, HS3ST3B1, TMEM11, SNAP47, RAB11FIP1, JMJD6, DNTT, FKBP1A, MAST2, WDR88, TNFAIP8, KIAA1549, STK38L, PIAS1, TNRC18, GALNT18, SPAG1, CRYBA4, GRM7, WDSUB1, LRRC2, TSHR, TMEM63A, COXFA4, SCAI, OSBP2, REPIN1, JAKMIP1, CD276, CNTN5, FGD4, KIAA0319, ACOXL, PDHX, CD247, SNX10, CIAO3, TTLL11, HSPB9, RANBP3, TXNRD2, NFATC3, RBKS, NPR2, CMC1, EMID1, KLC1, LAMP2, TNFRSF13B, SNRNP70, PTK7, UACA, RAB5C, CDK5RAP3, C14orf119, STAM, PRAG1, SPMAP2, SLC1A2, WDR74, DARS1, TGFBI, KHK, SLC9A8, CCN4, BLK, CTTNBP2, TET3, CEP85L, DUS2, ERAP1, MORN3, RAP1GAP, SNX9, OSBPL3, PSPC1, EMILIN1, TMEM107, KCNQ1, DYNLL1, MECR, RAP1GDS1, ARMH3, FOXJ3, ZFP91, ZFYVE21, LRFN2, DCPS, ASAP3, MRPL16, IL32, NBAS, PTGDR2, WDR1, COLEC12, HIC1, TLR9, ZP3, ZNF337, MGRN1, FBXO43, RIN3, ATP13A1, MAN1C1, FAM107B, EFCAB14, CUL9, EML6, HSF1, MGAT5, ATP5PD, XBP1, H3C4, CD84, ACSBG1, TLCD2, EDC3, GFOD1, AKAP13, S100A3, POLL, ENOX1, PIEZO2, PYM1, MYO3A, SLC2A1, GALNT9, DYM, GALNT7, MRPL11, GNRH2, NUCB2, RAB18, FHIP2A, KBTBD6, IL17RA, EPHB1, SMAD3, ZZEF1, SERPINE1, IKZF1, KDM4C, EIF4E, SYNE1, CST6, RNF122, DSTYK, GRIN2A, NEK7, TTLL5, CHFR, ADGRE1, ZNF556, MPPED2, FADD, LRRC28, FMNL3, CTSZ, ARK2C, ETS1, ANK2, XPNPEP1, FCHSD2, LAG3, PRCC, PEBP4, PAFAH2, PTPRD, POLQ, FBXO15, ITIH4, SSH2, TSLP, TK2, SMYD3, CAMK2D, MAN1A1, ETV5, TACC2, RETNLB, CPA2, AFG2A, ZNF664, CSGALNACT1, LRRC36, SLC23A2, POLDIP2, SKAP1, SLC35G2, MIER1, SRD5A1, SRSF9, TIMM13, SLAMF1, CCDC117, RCBTB2, ANKRD46, H2BC13, TNFAIP1, PDXDC1, CXCR5, VIPR2, LPGAT1, NAT9, NFKBIE, RTTN, TLCD1, ATG4D, SHANK1, H4C4, ALK, XRCC3, IFNL3, STAT1, KLHDC4, BABAM2, METTL23, CASP10, ZNRF3, LPL, SPOCK1, MXRA7, TMBIM6, BACH2, MBD2, SEH1L, PLLP, DPCD, IL17D, CAPSL, ZFAND3, CSMD1, DTNA, TANGO6, REG3A, TEC, TBC1D2B, NEK8, SLC5A10, PSMA6, LMNB2, DTNB, C9, KCNN4, TGM4, TDRKH, TTC39C, TNFSF4, KLF6, STOML1, SLC1A4, HTR5A, SLC2A6, SLC11A2, RIN2, CAGE1, IL10RB, SGSM1, DPP6, BTN3A2, TBC1D22A, PLEKHM1, IFT20, NR2C2, NINJ2, TEP1, SLC25A26, HBS1L, SELP, GPATCH3, ISG20, SH3BGRL3, WFS1, VASH2, SCGB1D2, UNC93B1, YBX3, AEBP1, ANKRD10, ZNF148, PLPPR1, CDKN2C, PDE4DIP, PRKAG2, UBE2F, STIM1, ARB2A, SYK, RTL3, SIGLEC16, PDE11A, SLC25A25, CPVL, TEX14, ZBTB18, PISD, KIF2C, CLDND2, ZNF718, CYP2C19, BIN2, SDCCAG8, RIC1, TRIM8, FARS2, MOV10L1, ZNF563, POGLUT2, PRPF40B, IL2RA, XRCC1, XPNPEP2, DGCR2, WIPF3, C9orf78, PFDN1, TCHH, SLC22A3, SCUBE1, SPATA24, DNM1L, USP35, CPLANE1, ZFYVE28, NEK4, ACVR1B, VCP, MACROD2, TSPOAP1, ITPR2, RAPGEF1, RAB14, RNLS, AFF1, IL5, WNK1, LY6H, PITPNM2, MAGI1, KARS1, MAN2C1, TDRD10, CHD6, TUBB1, N4BP3, TYMS, HPSE, CMTM1, HENMT1, TSGA10, TRPM2, IKZF2, ARSB, LOXL1, SSBP2, TRAPPC10, SLC35F3, NDUFAF8, SGCD, TBC1D31, ARHGAP27, TM7SF3, ZP1, PML, EIF2B2, PSMC4, CD38, SIGLECL1, STKLD1, TXLNA, TRAM1, HMHB1, ARAP2, RNF215, RIMS3, ZNF438, LMTK3, GLG1, SYNRG, SLC1A7, ITPRIP, TANC1, BIRC3, TGFBR1, FASLG, PIP5K1B, BIK, KIF3B, PBX4, SUN5, CHCHD2, LGMN, CLEC16A, CNOT6, ARHGAP25, NEDD9, RMND1, INIP, IFIT3, FHIT, CNTRL, DET1, MSN, HK2, SDK2, APRT, RPL39L, SEC31B, RAD51B, MTSS1, RNF157, DSCAML1, IQSEC1, ANTXR1, AK8, KIAA1671, RASSF5, LIME1, VAMP2, SGPP1, PPFIBP1, DHTKD1, ADH5, SH2D5, ARHGAP31, TUBA4B, LIPC, KIAA0586, TCF7L2, SMARCB1, LY86, CHST11, TMOD2, FAM117A, PLCG2, SLC1A1, SLC7A6, PRKAB1, RB1, KCNQ4, ANKLE2, SOBP, CCDC88C, LTF, ARMH1, LAMC2, ZNF57, LEF1, HM13, INPP5A, FECH, LYPD5, KLF13, AOAH, SUGCT, AKR1A1, SLC18A2, MFAP3, GNPTAB, SFMBT1, TULP4, E2F7, AZI2, ADAT1, TIMM9, IFT80, CD1A, HSPA4, SLC38A12, IWS1, MXI1, ERI3, FADS2, METRN, OVGP1, ITK, RAD23A, COX10, ADAM15, USP37, SEPHS1, ATP6V0A4, TBC1D8, TBC1D10A, ARID4A, DNAH6, ISCU, SMPD3, STAT5A, NOS1AP, SPTBN1, CHRNB4, CD48, ADAMTSL1, ITGA9, RNF149, TRPM8, PIK3IP1, MARK2, ADARB1, ARID5B, AEN, SCGB1C1, CACNB1, LILRB3, CAPZB, TNIP3, ZHX2, TGFBR2, SRF, ZNF821, CABP7, PGM2L1, GARNL3, CDYL, B4GALNT3, IQSEC3, ARHGEF7, ARPP21, RAD52, CSK, TSKS, APIP, ANKRD33B, LCT, CEBPE, RAC2, MTFR1, MOB3B, ABHD17B, TCF12, PTK2, RASAL1, GLB1L, SUSD1, DOP1B, RAPGEF5, UPB1, MYOF, BANF1, FLI1, GRK3, RNF144A, PREX2, MYO5A, KCNC2, OLFML2B, PFKFB2, APPL2, ARIH1, NSMCE2, CUBN, ARHGEF3, SERTAD2, ZC3HAV1, PAG1, SBF1, PPP6R1, PPAN-P2RY11, NT5C2, ANXA3, IGHMBP2, RIOK2, ADM2, CLPTM1L, RANBP1, ZNF280D, CDRT4, VAC14, P3H4, BTRC, CHSY1, PHEX, PRLR, MKI67, PIK3R5, MMP11, GID4, FAM167A, FRMD4B, NRG1, ZNF689, GOLGA5, PRKCQ, ITFG1, ABHD12, AGBL5, RAB31, GPC3, CCBE1, COL24A1, RUNX2, SEC61B, PHIP, UBASH3A, FNIP1, BIRC2, EIF3G, PTAFR, BTG1, ZBTB16, DHRS11, ANAPC13, TNFRSF1A, MAL, TMEM42, SGIP1, ACOT11, STMN1, SLC22A2, CD180, IRF2BPL, TFB2M, CYP46A1, KIF15, SLC2A12, MED12L, NRXN3, LGALS9, SNX31, CANT1, GLDC, RRP1, NTM, VTI1A, MFSD6, RUFY3, CAMKMT, NOL10, OSM, COL13A1, ADAMTS17, RAI1, DAB2, MLN, RHCG, CCDC12, HIBCH, USP10, ATP5IF1, ABI3BP, TNRC6B, ADAM10, ANKH, ASIC1, PI16, RGCC, TNFAIP3, DOCK5, SHE, CRADD, DDX52, TAX1BP1, PPP1R14C, SNRK, CEP70, FBXL12, DLG2, PPP2R3A, H4C3, GYPC, TRMT2A, UTRN, CDC37, CTPS1, KIF1A, APBB1IP, VPS13D, B4GALT6, GCAT, PLAGL1, DIDO1, CD3D, UGCG, NDUFS6, CMIP, ANGEL2, SH2D2A, CACNA1D, MYRIP, SIRT4, IFRD1, NPHP4, SCN3A, EXOC4, IFI35, PHACTR4, TMEM164, ARHGEF12, FUT6, CD27, COL4A2, ID1, PDGFC, VPS37B, CFAP70, PLA2G15, PLEKHG6, LAPTM5, SLA2, LARS2, DHX32, RALGAPA1, CSNK2A2, GPR17, ZNRF1, XXYLT1, EEFSEC, NELL1, LRRC37A3, AREL1, CPLX1, RNF44, ADGRA3, CYTH2, HADH, GAB2, ZNF775, GNAQ, SUSD4, MAVS, GRK5, ZFYVE27, IGF1R, TIMP2, ECHDC2, VAMP1, FHIP1A, TSC1, C22orf31, CD3E, SAMD12, FLRT1, FUNDC2, ZNF619, SUFU, UBE2J1, FRMPD1, TNFSF10, FYCO1, AKAP7, FMNL1, CCDC167, IL6R, ARMC12, KPNA6, DYNC1H1, SLC17A3, RAB40C, SOD1, RCAN1, SEMA5B, OSBPL7, NADSYN1, AP2A1, EXOC3L4, TNFSF8, HEXIM1, WNT10A, ST7, SLC2A4RG, ZNF683, PTPN22, TBL1XR1, DHX36, KCNJ10, HERPUD1, FH, DDX60L, GPATCH1, CRACR2A, NDST3, TMEM132C, BAK1, DPYD, ATL3, TRABD, TRIB2, SMG6, BSN, GPN2, KIAA1328, UBN1, STAG3, BCL2, CCDC69, STIL, CCND3, TLE6, PVALB, ATP8B2, GSTO2, DHRS7B, SAP30BP, DBNDD1, RGS16, GCSAML, SH3TC1, SLC2A8, HEG1, SHANK3, PLCXD2, GNPDA1, ABAT, RTKN2, IDH3A, AQP3, SPTAN1, GFRA4, TXK, MCAT, ZCCHC7, FAM13A, MACROD1, HLCS, PRAM1, SLC25A44, PSMD9, NLK, SRSF8, KCNIP4, IFNAR2, POLG, EPN2, TIMM21, APC, TRAF1, KCNA6, SPATA13, CCL13, DDX10, COL23A1, ZNF445, TMCC1, ORAI2, ADAR, RNF141, CERS6, CASTOR1, MRPL34, CD2, KSR2, PLEKHA6, PTEN, UNC45B, H1-3, LCK, RNASEH2B, ANAPC10, CNOT12, ADARB2, SETD2, PTPRG, GDF10, PPARA, NRCAM, CD99L2, SRSF3, PLCE1, NWD2, BCOR, AUTS2, PHC2, PDLIM1, ZBTB46, SCFD2, CFAP299, ZNF521, INPP5D, ANO6, GUK1, CCDC25, RFTN1, RNF125, MECOM, AMZ1, ADAM29, POLR2K, PRMT7, TTF2, SVIP, LRCH1, METTL25, UBE4B, PRKACG, ADGRG3, FKBP10, SENP5, DRC5, CFTR, LIPT1, SUCNR1, PRKCA, VSX1, KCTD19, PATJ, MYO1D, CAMK4, LYRM7, RAG2, TATDN2, CHD7, CD300A, ROCK1, CHST12, RAD21, ZNF652, SIGLEC9, S100Z, CA10, YWHAG, RMND5B, GPR68, PYGB, PRG4, CDC25A, UCK2, SLC71A1, PTPRK, MRPS26, CD8B, FXYD2, IRAG2, GLS, CIMAP1A, ITGB5, RNFT2, WNT7B, KCNK1, HEYL, IL12RB2, BTLA, DRC7, RPS6KA2, H2AC13, PARN, CACFD1, SLC14A2, RPAP2, XYLB, CD244, BET1L, SUSD3, PPP1R13B, ZBTB25, LRRFIP1, OR2C1, KNL1, PMF1, AKAP19, GMCL2, CPAMD8, VSIR, ABHD12B, CD82, GMDS, SLC43A3, SH3RF3, CTR9, OST4, CHRNA3, OPALIN, SCMH1, ME3, MAPK1, GLB1, PITPNM1, IGF2R, DCST2, ABCC1, CDC123, TRIM14, ENOSF1, MYO7B, ZNF862, ATXN1, RAB8B, DIP2C, BICD1, MLLT1, SPECC1L, MANBAL, PRR5L, IFTAP, CBR3, MRPL36, RAB11A, BCAS1, GOLGA4, SYNDIG1, ARC, TRAPPC9, TRPM1, GPRIN2, KANSL1, VWA3B, DAB1, ZC3H18, PYHIN1, CCSER2, TRIM2, GPC6, RYR3, PACS1, FCHO1, COIL, CDC45, CCNJL, SLC41A3, AOX1, CCNY, TAL1, LIMK2, CDK5RAP2, PHF21B, AOPEP, ITGAE, ZCCHC14, LRP2BP, TRERF1, RFFL, CD96, PLXNA2, NCKAP5, TMED10, TRAT1, CA5A, ERG, FAM151A, ALDH1L1, PPAN, HDAC7, EXT2, MELTF, SPRED2, TRIM17, SASH3, ADORA2A, SHQ1, NTSR1, CNOT3, RGSL1, ATG7, ARHGAP1, TOGARAM2, MFHAS1, CCL1, IGF2BP3, OXR1, ABCG1, PCSK6, ATP10B, MTX2, SLC35D1, TINCR, ST3GAL2, CD1C, FOXP1, NCK1, DCST1, LIG4, LIM2, IL22RA2, SRBD1, WASHC4, HECA, CACNA1I, RNF130, TMCC3, GUCY2C, COMMD5, H2BC14, SPPL3, UBASH3B, LTBP3, MBTPS1, ARID4B, GCSAM, PUDP, SDE2, SOX6, GOLGA3, MAP3K5, CPA5, AMPD3, LPP, SPTBN2, TG, SRP14, STAT3, SCRN1, MTCL1, COL25A1, BRMS1, VRK3, ATXN7L1, WDR70, PDE8A, KCNH2, RRBP1, SSTR2, PCNT, WDPCP, KIF26B, FOSL2, STK4, CNOT6L, ADCY4, ABTB3, MLH3, KNTC1, MALSU1, ETFB, COA5, SLIT1, RCOR1, PTP4A2, SARDH, USP7, CEP112, TNFRSF10D, ZNF223, SMO, FAM53B, RACK1, ABHD13, MDGA1, RORC, TENT4A, BHLHE23, RBM15B, HIVEP3, RIPK4, SHFL, ZNF236, CDH1, SLFNL1, APOBEC1, CLK1, GRB2, MRPL39, RPS9, HACD1, SAE1, LHFPL2, CORO1C, GFI1, EXOG, CHD1, DEGS1, LRRC1, CUL1, ENTPD6, TINAGL1, CHN2, LDLRAD4, EDAR, SSRP1, USP20, ZWILCH, C17orf67, HAGHL, SORBS2, SEZ6L, ASPRV1, FOXN3, KIF3A, MITF, FAM241A, RUNX1, ITGA6, FRMD1, MICAL2, DCTN4, TNFRSF21, B3GNT3, C12orf75, FNDC3B, NKD2, ATXN7L3B, TRIP4, CHCHD6, IL16, LRIG1, PIGZ, NXN, SAMD4A, RPS24, ATP6V0E2, RIPOR2, SUPT4H1, GRID1, ATP8A2, UMODL1, CDT1, ACSS2, CDKL1, TBC1D4, FLG2, SNX16, RASAL3, MTX3, ATP10A, ZBP1, KRT10, S100A5, KCNMA1, PLEKHA2, UBXN11, JCHAIN, MAPK14, E2F2, H1-6, CLRN3, GPA33, MTMR12, GOLPH3, KASH5, SCAF4, FER, CDK13, KPTN, NOSIP, PCCA, BIRC6, DNM3, HHAT, KAZN, PTCH1, H2AZ2, SLC4A4, MSS51, VCL, C2orf15, HECW2, RHOH, SCN8A, MATR3, SLC51A, SART3, H4C7, PALM2AKAP2, METAP1, STK39, MADCAM1, IQGAP2, CD8A, H4C6, SH3BP5, AHCYL2, RAPGEF4, USP32, FGR, CNGB3, PKN3, WDR64, FHOD3, SIDT1, THEMIS, ADA, CRYL1, TMEM131, LAMP3, MAPRE2, PCDH9, RIPK3, ITPR1, ZER1, GLT1D1, VANGL1, EIF4E3, LCP2, FHAD1, PAX7, SUMF1, PCNX2, EIF4EBP1, FGD5, PIK3CB, OMD, ZDHHC12, TMEM151B, RBM33, FAM221B, DAGLB, ERMP1, NUDT5, BORCS5, TGFBR3, RGS6, GCNT1, CYFIP2, SHB, RASGEF1A, PRKDC, CD1E, GAS7, PPP1R12B, SHANK2, KIFC3, PTPRC, C1orf174, SLA, ZMYM1, PTGFRN, FOSB, CHRNA5, RIMBP2, OR4D1, PTPN2, BCR, MAPKAP1, DCP2, ASCC1, ACADS, FRMD4A, CERT1, BCL2L15, NEIL3, RAPSN, DPH2, IL36G, FYB1, DENND1A, TBCD, PDCD1, MBP, TRANK1, TSPAN7, SMIM20, CD28, FRMD6, CXXC5, TAMALIN, ERI2, ACOT7, ADAMTS19, RGL1, PPM1H, TCP11L1, EGFLAM, SMCO4, ZNF7, SLC35E1, ATP11B, APBA2, MYO10, SGSM3, DEPDC1B, EP400, CLEC2D, PPP1R16B, RAB20, CDK9, RTN2, DGKG, NCOA7, ATP6V0B, ELF1, MLNR, PTPRS, PPP2R5C, EEIG1, C21orf58, HP1BP3, BPGM, PLD5, CPA4, STX5, SELPLG, IQGAP3, CR2, NEGR1, SSTR3, TMEM272, ACAD9, UPP2, PRDM1, TTK, DOCK9, ALDOC, ANGPT2, TLCD5, CD1B, MRPS10, CTHRC1, FA2H, INSIG1, JAZF1, HEPACAM, PVRIG, PLA2G5, CLCNKB, ATP6V1B2, CNR2, INTS13, RAG1, FBXO42, FAM3B, MOCS1, MCUB, SPATA46, OAZ3, ERC1, ATP2B2, NFX1, EMB, RTP5, SLAMF7, NFIX, ORC3, ARL4D, MYO18B, HKDC1, PDS5B, FNBP1, DAND5, ASAP1, KDM3A, SLC2A9, ZMIZ1, FRMPD4, SLC35A3, XKR6, MRPL15, SELL, SYNE3, HABP2, NFATC1, EFCAB11, RPIA, ARL15, KLHL6, MYOM2, CDK6, NR0B2, ANGPTL6, GIMAP4, NUDCD3, ITIH3, APLP2, TNFSF9, EPHX1, R3HDM1, NBEAL2, SMARCA2, CARHSP1, FBLN7, SMAD6, FNTB, IDH2, CTDSPL, EIF3M, PTPRJ, HFM1, TBPL1, MAML2, ROR1, IKZF3, TCEA3, MYB, INSC, LRGUK, CATSPER3, MFSD11, ETV1, TAF3, P2RY11, F2RL2, RCSD1, IL36A, GATAD2A, AIP, SH3KBP1, BICDL1, ATP10D, ARHGDIB, TRAM2, RAB25, ATRN, ZFPM2, SLCO3A1, DDA1, DENND5A, SPOCD1, MAP2K5, SNCG, NOTCH3, TAPBPL, TMA16, ANTKMT, AFF3, CACNB2, ITGB6, HECW1, SPATA6L, TRIT1, AGAP1, ZCCHC2, DIS3L2, TUBA4A, SNX25, HEMGN, AGPAT5, BBX, CSDE1, OSBPL5, IL7R, RELCH, ATG16L1, CHRNA9, TLR7, TTC28, SLC35B2, INPP4A, PRIM2, EFNA5, ERO1B, SLC7A5, ZNF784, TMEM132D, ANKFN1, ZMAT5, CLEC4D, P2RX3, TENT5C, ARL2BP
